Paper: PMC2892889
Source: Rummagene, which extracts columns of genes from supplementary tables. Genes are given as human symbols even where the study used another organism, and not in the table's order.

Column: v1.xml-Table_I-Antibody
Genes (5): ATP2A2, CACNA1D, CALB1, RYR2, TH
